Gene lists read by software from the paper's tables and supplementary files (Rummagene). Names were converted to human gene symbols, whatever the organism studied; row order is not kept.

Genes (533): CEP57, CENPM, TSN, TMPO, DIS3, BLM, BTBD3, ANP32B, NUFIP2, EXO1, ASXL1, EIF4EBP2, G2E3, CDK1, DNAJA1, RAB23, TROAP, PTMS, PTAR1, DHFR, PPP2CA, YWHAH, UBE2D3, CCNF, ANKRD18A, ODF2, WDR76, GABPB1, CDKN2AIP, RBM8A, TULP4, MIS18BP1, NUCKS1, SAP30BP, EIF4E, BIRC5, ZBED5, AGPAT3, HIF1A, TTF2, CENPF, NUSAP1, NASP, GOLGA8B, PLIN3, RNF113A, CDKN2C, GTF3C4, ENTPD5, NUF2, KIAA0586, CIT, WSB1, RNPS1, TCERG1, POLQ, UBL3, UHRF1, PHIP, PLCXD1, RBBP8, ZCCHC10, GTSE1, DONSON, CDC6, CRLS1, BIVM, RFC2, TTC31, CCNE1, TRIM59, PNN, PTP4A1, UACA, RSRC2, NSUN3, VPS72, CAPN7, ZNF367, AGFG1, KLF6, HINT3, MELK, WWC1, PKMYT1, BUB3, VTA1, ATL2, BARD1, LYRM7, OSBPL6, PSMG3, NCAPH, CCDC107, CALD1, DNAJC3, HSPA13, SYNCRIP, LTO1, GAS1, HMGB3, PRIM1, DZIP3, ZNHIT2, CKAP2, PRPSAP1, HMGCR, DENND11, DNAJB1, LMO4, UBE2T, TXNDC9, STAG1, SFPQ, CTNND1, RRM1, RAD21, CWC15, CREBZF, ORC3, TYMS, G3BP1, CDKN3, ESPL1, CDR2, CDCA3, SLC38A2, HSF2, BRD7, PPP1R10, BRIP1, RHOBTB3, ARHGAP19, YY1, ZRANB2, PAK1IP1, RNF126, NUP98, CDC20, DCP1A, POLD3, CDK7, LIX1L, PPP1R2, HMMR, NUP43, KIF23, ANKRD40, PIF1, SEC62, NUMA1, TOPBP1, SLC39A10, RAN, MSH2, ECT2, TOP1, CDCA5, NCOA3, DCAF16, NKTR, DCTN6, E2F8, CENPA, DNAJB6, KIF5B, ENTREP3, CNTROB, BBS2, CDC42EP1, APEX2, LARP7, PKNOX1, CCDC90B, PSMD11, H2AC6, KIF2C, AKIRIN2, INSR, FOXM1, GMNN, NPAT, OGT, FOXK2, CASP8AP2, SRF, CKS1B, TUBD1, RAD51C, POLA1, CDC16, NUP37, KDM5B, ATAD2, BCLAF1, GNB1, MAN1A2, CTCF, EIF2A, GCLM, BRD8, HMGB2, CBX5, ORC1, BAG3, CEP350, CDCA7L, DSP, MRI1, NAB1, SACK1D, KPNA2, ACD, DIAPH3, SKA3, DEXI, FLAD1, OPN3, ZNF207, RAD51, AHI1, USP16, DHX8, TSG101, HPS4, MORF4L2, CENATAC, DKC1, TAF9, CDC45, HELLS, ESD, MCM5, SEPHS1, ARGLU1, STIL, LARP1, MCM8, DEPDC1B, BUB1, FEN1, NDC80, CDKN1B, KAT2B, VPS25, TUBB2A, RMI1, CDC25A, ADAMTS1, TIPIN, ATF7IP, ARL4A, ZC3HC1, FAN1, PCNA, CENPQ, CDCA7, TNPO2, KATNA1, SP1, MCM6, CDC25B, ANP32E, NFE2L2, CTSD, SKP2, OSGIN2, PPP6R3, STAT1, PCF11, DNA2, SLBP, USP53, CADM1, MDC1, KPNB1, KIF11, PWP1, CBX3, ZFX, RAD18, PMS1, RDH11, TUBB4B, NFIA, CHEK2, MCM2, RERE, SUCLG2, SVIP, ZWINT, ANTXR1, CFLAR, UBE2C, DEPDC7, HSPA8, KDM4A, TSC22D1, E2F5, UNG, PHTF2, CNOT10, TRA2A, PLK1, CDCA8, TNPO1, HRAS, TACC3, CCNB2, SRSF7, SSR3, KLF9, DNAJB4, EZH2, CENPL, RPL13A, HJURP, TTC14, RAD51AP1, MZT1, QRICH1, LMNB1, INTS8, CCNA2, KIF22, CDCA2, ZNF587, CKAP2L, BORA, CALM2, GINS2, TRIP13, TRMT2A, MKI67, CFD, ANLN, CDC25C, NCAPD2, SMC4, FANCA, DEPDC1, HCFC1, ILF2, GINS3, ZNF593, PPP2R2A, ACYP1, TTK, CEP55, AP3D1, IFNAR1, TUBA1A, FYN, MID1, LYAR, PSEN1, RNPC3, PABIR1, DTL, GSPT1, SMARCB1, RMI2, GRPEL1, MGAT2, INTS7, SLC25A36, PCDH7, KIF20B, RANGAP1, IVNS1ABP, MAP3K2, KAT2A, NCOA5, VANGL1, TMEM138, PBK, ARMC1, POGLUT2, C2orf69, E2F1, BRCA1, RPA2, KIFC1, PHTF1, BIRC2, TIMP1, STK17B, JMJD1C, CDC7, MAD2L1, THRAP3, TXNRD1, ABCC5, CCDC88A, H2AX, LUC7L3, PANK2, TOB2, TOP2A, NIPBL, ENOSF1, POM121, TPX2, AURKA, CEP70, ARL6IP1, AKAP13, CKAP5, CDC27, ESCO2, SNUPN, CTR9, USP1, HP1BP3, SHCBP1, GRK6, FANCI, VCL, SAXO6, RRM2, SS18, PRC1, TAF15, LBR, RECQL4, CCDC150, RRP1, POC1A, ASF1B, CHML, AURKB, ZBTB7A, RHEB, SRSF3, PSRC1, FANCD2, NFIC, DSCC1, ZNF24, IQGAP3, NEIL3, USP13, HAUS8, H1-0, ZMYM1, NEK2, SPAG5, SPTBN1, DYNC1LI2, PTTG1, GADD45A, MBD4, CERS6, KIAA1586, TFAP2A, FADD, ZNF281, GOT1, LMNA, RCAN1, HMG20B, ZMYND19, HIPK2, CPLANE1, H4C3, KIF14, MRPL19, CKS2, COQ9, TOMM34, RCCD1, ANKRD10, NUP35, TUBB, LNPEP, CEP20, SRSF5, TLE3, WIPF2, LRIF1, GATA2, HSD17B11, CASP2, DYNLL1, NCAPD3, DLGAP5, TTLL7, BMI1, MYCBP2, PRR11, CLSPN, SAP30, RNF141, MTPN, HOXB4, CCNE2, CTNNA1, AMD1, CENPE, CPNE8, NT5DC1, DCAF7, KRAS, ELP3, MSL1, KCTD9, MASTL, MRPS2, SMARCD1, GOLGA8A, MCM4, ABHD10, REEP1, NR3C1, CCDC14, CHAF1A, PTPN9, CDC42, GAS2L3, MND1, HS2ST1, NMB, TRAIP, CYTH2, CASP3, MED31, FXR1, CHAF1B, MRPS18B, UBR7, NUP160, DR1, CNIH4
Column: supp_gr.247759.118_Supplemental_File_S1_.xlsx-Supplemental_File_S1-ENSG; supp_gr.247759.118_Supplemental_File_S1_.xlsx-Supplemental_File_S1-NAME
Caption: Supplemental Material

Paper: PMC7197478
